Paper: PMC12428066
Source: Rummagene, which extracts columns of genes from supplementary tables. Genes are given as human symbols even where the study used another organism, and not in the table's order.

Column: ijms-26-08365.nxml-Table_1-Target_s
Genes (8): EGFR MACC1 ROCK1 ZFPM2 TNFRSF10B TRIM27 PTEN GPR39

Column: ijms-26-08365.nxml-Table_2-Target_s
Genes (8): DNMT3B VGLL4 YOD1 SMAD7 LATS2 MST1 YAP1 LATS1

Column: ijms-26-08365.nxml-Table_3-Target_s
Genes (7): BRF2 CDKN1B CXCL12 SOX6 WBP2 USP22 WT1

Column: ijms-26-08365.nxml-Table_4-Target_s
Genes (8): CPEB3 NRG1 EZH2 SPRED1 CBX4 SPRY2 MTF1 NRAS
